Paper: PMC8668949
Source: Rummagene, which extracts columns of genes from supplementary tables. Genes are given as human symbols even where the study used another organism, and not in the table's order.

Column: Table_2.docx-0-Gene
Caption: Click here for additional data file
Genes (32): HIVEP1, FBXW11, SOCS3, ANKRD11, IKZF1, PGAM5, SRGAP1, BIN1, GSN, RASA3, PTGR2, PPP1CB, EGLN1, ABI1, PPP2R2B, TNF, TCF7L2, SWAP70, PXMP2, OSM, IL6, IL1B, ISG20, NCOR2, SIRPA, SOCS1, ACSL4, MSC, NFE2L2, RELA, RB1, OSBPL5

Column: DataSheet_1.xlsx-H3K4me1_Introns-Unnamed_15
Caption: enriched in HIV+ subjects in H3K4me1 and H3K4me3, respectively. Please see the Excel file **Supplemental Material**  Click here for additional data file
Genes (85): CHCHD6, UBXN7, MTHFD1, PGAM5, LAMC3, TRAF5, SAMTOR, MPP7, CARMIL1, SLCO3A1, HIVEP1, SIRPB1, ACSL4, ATXN1, ATG10, SYTL2, MANSC1, GRM1, APBB2, EPB41L4B, CCT3, MFSD12, KLHL2, FAM241A, HIPK2, TGFBR3, RNF150, CUX2, GXYLT1, ZBTB25, HSPG2, NFE2L2, TTC39C, NPAS3, OSBPL5, KIF2A, SIRPA, C8orf44-SGK3, EGLN1, C3orf52, ZNF410, ISG20, SWAP70, SRGAP1, BTBD7, CCSER2, WDPCP, PXMP2, ARHGEF10, ZC3H18, FLVCR2, RASA3, ANKRD11, FBXW11, ABI1, CCM2, GSN, FARS2, TPRA1, ECSCR, LMAN1L, PCED1B, RAB5C, RB1, ABCE1, ALPK2, CAB39, ITGA1, L3MBTL4, ZPLD1, PDE4B, PTGR2, DMXL2, IPCEF1, DTNBP1, NEBL, ANKRD12, SLC2A9, POLR2C, SLIT3, ACTN1, BICD2, TCF7L2, TRPM1, CD58

Column: DataSheet_1.xlsx-H3K4me1__Exons-Unnamed_15
Caption: enriched in HIV+ subjects in H3K4me1 and H3K4me3, respectively. Please see the Excel file **Supplemental Material**  Click here for additional data file
Genes (14): POLR2C, CCM2, MTHFD1, ISG20, MANSC1, ITGA1, MFSD12, ANKRD12, LAPTM5, ACTN1, CARMIL1, TCF7L2, LMAN1L, CCT3

Column: DataSheet_1.xlsx-H3K4me1__Genes-Unnamed_15
Caption: enriched in HIV+ subjects in H3K4me1 and H3K4me3, respectively. Please see the Excel file **Supplemental Material**  Click here for additional data file
Genes (13): TPRA1, TRAF5, GSN, DUXA, L3MBTL4, NME4, CREB5, HEATR6, CPLX3, ISG20, ZC3H18, FLVCR2, ANAPC10

Column: DataSheet_1.xlsx-H3K4me3_Introns-annot_symbol
Caption: enriched in HIV+ subjects in H3K4me1 and H3K4me3, respectively. Please see the Excel file **Supplemental Material**  Click here for additional data file
Genes (9): PPP2R2B, FLRT2, MSC, PTGFR, TPD52, NEBL, OSM, DUSP29, LVRN

Column: DataSheet_1.xlsx-H3K4me3_Promoters-annot_symbol
Caption: enriched in HIV+ subjects in H3K4me1 and H3K4me3, respectively. Please see the Excel file **Supplemental Material**  Click here for additional data file
Genes (7): PPP2R2B, FLRT2, OSM, NEBL, LVRN, PTGFR, MSC

Column: DataSheet_1.xlsx-H3K4me3_Exons-annot_symbol
Caption: enriched in HIV+ subjects in H3K4me1 and H3K4me3, respectively. Please see the Excel file **Supplemental Material**  Click here for additional data file
Genes (8): PTGFR, OSM, LVRN, MSC, NEBL, FLRT2, PPP2R2B, DUSP29
